Paper: PMC8954216
Gene lists read by software from the paper's tables and supplementary files (Rummagene). Names were converted to human gene symbols, whatever the organism studied; row order is not kept.

Column: 43856_2022_86_MOESM2_ESM.xlsx-TableS1_Signatures-Unnamed_1; 43856_2022_86_MOESM2_ESM.xlsx-TableS1_Signatures-Unnamed_6
Caption: (also known as DIAG4), Penn-Nicholson6 (also known as RISK6)23, Suliman4 (also known as RISK4)27, Roe**1**  Supplementary Data 1
Genes (28): BATF2, GBP1, MAP7D3, TRMT2A, FAM89A, ID3, GAS6, STT3A, SERPING1, ACTR3, SDR39U1, SCARF1, TUBGCP6, USF2, CD1C, BLK, P2RY14, IFITM3, DUSP3, UCP2, TMBIM6, GBP5, GBP2, CDC42, IFI44L, SEPTIN4, KLF2, SMARCD3

Column: 43856_2022_86_MOESM2_ESM.xlsx-TableS2_AssayPanel1_RISK11-Table_S2_TaqMan_PCR_primer-probe_panel_for_Darboe11_RISK11_Fluidigm_96_96_gene_expression_integrated_fluidic_circuit
Caption: (also known as DIAG4), Penn-Nicholson6 (also known as RISK6)23, Suliman4 (also known as RISK4)27, Roe**1**  Supplementary Data 1
Genes (18): CYTIP, CSDE1, GBP2, ETV7, TMBIM6, SCARF1, GBP1, TPM3, TRAFD1, STAT1, CDC42, ACTR3, BATF2, GBP5, SERPING1, USF2, GRK2, TAP1

Column: 43856_2022_86_MOESM2_ESM.xlsx-TableS3_AssayPanel2-Table_S3_TaqMan_PCR_primer-probe_panel_for_Fluidigm_192_24_gene_expression_integrated_fluidic_circuit_and_assay_qualification
Caption: (also known as DIAG4), Penn-Nicholson6 (also known as RISK6)23, Suliman4 (also known as RISK4)27, Roe**1**  Supplementary Data 1
Genes (22): ID3, IFITM3, FAM89A, SMARCD3, TRMT2A, SDR39U1, TUBGCP6, GBP1, GBP2, BLK, KLF2, SERPING1, SEPTIN4, UCP2, IFI44L, MAP7D3, GBP5, P2RY14, DUSP3, STT3A, CD1C, GAS6
